Paper: PMC10353998 (part 19 of 25)
Gene lists read by software from the paper's tables and supplementary files (Rummagene). Names were converted to human gene symbols, whatever the organism studied; row order is not kept.

Column: 41467_2023_39965_MOESM12_ESM.xlsx-MXE_WTvsR634Q-_These_data_were_generated_with_rMATS_turbo_31_package_v4_1_1_with_default_statistics_and_column_naming_
Caption: and exon skipping events 277 compared to 536, respectively, Supplementary Fig. 4g–i, Supplementary Data **9**  Supplementary Data 9
Genes (1833): TMEM87A, CROCC, TEX264, KLHDC1, ABCA8, MTF2, PTPN14, RALGPS1, RPE, RNPEP, DDX19A, ABHD14A-ACY1, NRG1, OLFML2A, HSF1, RUBCN, TMEM25, CMC2, FER, MDM4, RAPH1, POLK, SGPL1, TMEM245, TSNAX, CREBBP, FRAS1, MOCS2, SEMA5A, CLN6, CDH13, CDK10, COL4A5, RSRC2, SLC25A26, PSMD1, ATG7, CCDC117, R3HDM2, CRIM1, STXBP4, PDCD4, SEC24B, RBP7, SYNE1, TNNT2, CREM, TRA2A, GNAI3, PLEKHA7, OFD1, IGBP1, TBC1D23, PRKCZ, TOM1L2, CSRP1, LAPTM4B, MPI, MND1, ANKRD54, UBR2, CAMSAP1, RAB2B, RNF2, CSRP3, CPSF7, CENPN, PEAR1, MAP2K5, ZMPSTE24, CPT1C, CCDC88A, KLC4, TMEM14C, ISYNA1, MCUR1, ACAD8, ATP8A1, SPG7, SNX17, STAM, ARHGEF9, PCSK5, NELL1, THRAP3, RELCH, RAB4B, ARHGAP10, ARID4B, CDK7, CFAP36, BMPR1A, ANKRD50, PRMT7, KANSL2, FYN, RGL1, LRRC1, TBL1Y, KIN, RAD51AP1, LCOR, HAT1, PHC1, AHSA1, MGST1, SPTLC1, TNFSF13, WDR45, TANGO2, MPHOSPH9, PRKAR2A, RETREG3, SCAMP1, PDIA6, ADAMTS6, SEC31A, DAB2, POLR2G, DGKZ, ZNF532, DOCK6, USH1C, ZNF521, SLC38A12, TRNAU1AP, GSDMB, MYSM1, DHX35, RAD54L, SIPA1L1, TRIM24, MYRF, USP54, INF2, ASPH, TRPC4, ANK2, SLC39A14, DGCR2, EIF1AY, FAM135A, CDHR3, SEC16A, ARFGEF2, KBTBD2, NAV2, ADSL, WARS1, ZC3H14, CSF2RA, WDR19, JMJD1C, GYG2, DERL2, SLC47A1, WIPI2, BOK, AMD1, ATM, B4GALT6, INO80, NFRKB, ITCH, NACA, FOXJ3, OTUD4, UBR1, PTPRA, CEP192, UBAP2L, ADH5, SCAI, SNF8, PRMT5, BBS9, RNF121, HNRNPA3, SNRPN, FOXP2, TTC7A, CEACAM1, SPOPL, RUFY2, SCN9A, MIB2, KDM5D, CSGALNACT1, YTHDF3, BTN2A2, KIFC3, CTU2, LRRFIP1, TCF3, SLX4IP, CASD1, COMMD7, CHD2, P4HA1, CCNB1IP1, CLN3, PDS5A, MRRF, GPHN, BAG6, METTL26, MKRN1, MYDGF, NT5C2, DAPK1, FHOD3, MACROH2A2, FKTN, TPM3, FAM161A, NUMB, FGFR3, ARL5B, IRF3, HCFC2, TTC3, CD44, TRIM6-TRIM34, TRIQK, TFDP2, GOLIM4, RALY, GSN, SLC35F5, PPRC1, ARF4, C22orf23, KRIT1, GTPBP10, COPA, TRAK1, GABPB2, PMM2, BSDC1, CAPRIN2, DDB2, KANSL1L, ADGRB2, PFKM, MIA2, KDELR2, PPP1R12A, CBX5, NDUFA10, RBM39, FLVCR2, IL17RC, RAB28, ZFHX4, USP45, ZNF562, SRCIN1, ATF7IP, NFIB, THADA, TAF1B, PTPRM, ILKAP, DOK5, SUPT7L, ASAH1, ACBD5, ABCB9, FAF2, NAA60, TSPAN14, FSTL1, TNNT1, PPP2R1B, ITGA7, PAK1IP1, YAF2, LYPLAL1, SLC35A1, TVP23A, EZH1, BCAS3, STAG2, FAM204A, CRTC3, FXR1, ACO2, GBF1, TCF7L2, RABEPK, PRKCSH, KLK6, UBE2Q2, KIAA1217, ST3GAL6, TSPAN6, INTS4, EPB41L1, FGD4, ANKMY1, RPTOR, RHPN2, HDAC8, ANXA2, TSEN15, ZNF426, CPEB4, NUCB2, ASXL3, CREB5, LIPH, CCNL2, ABHD18, LARGE1, RNASEH2B, SMPD4, SLC25A30, ATG3, NEURL1B, ZNF286A, MEF2C, AURKA, TBC1D12, DPH6, OCLN, ING5, SREBF2, WASF3, EIF4G3, OSBPL10, ADAM9, AVL9, FN1, DDAH2, DYNC2H1, HNRNPC, SLC35B2, SNX19, ARID1B, COMMD3-BMI1, PUM1, SESN3, NCKAP5, DRAM2, COPZ1, TPST1, MED13L, TLE4, RNF146, YPEL5, ARB2A, TRPC4AP, LYRM1, ORC5, MED24, FYB2, MOB1B, SLC35B4, ELP3, EIF4G1, SSBP2, EBPL, SETBP1, RNF10, HEXD, LINS1, HIF1A, B4GALT4, ENDOV, NRG2, MPPED2, WDR37, MRPS25, ANXA4, MXI1, CDC42BPA, COA8, HSD11B1L, EMID1, TADA2A, ARPC4, SGSH, RAD50, SLC4A8, ZFAND4, POMGNT1, PPIA, MCOLN3, PDE9A, DAG1, HUWE1, FAM131B, NUP85, SOAT1, ASIC3, RFX2, UBXN7, CCM2, PPARD, NPRL3, KDM3A, GRIP1, ALG5, DENND2B, KIF13A, MUC1, CARD8, GIT2, ESRRG, THRB, ZFX, MSH6, MAVS, DLST, INPP5B, MCCC1, AFF4, CTNS, SELENON, GPR137B, DISP1, ZNF821, TPM1, BRCC3, ACOX1, SEZ6L2, MTMR1, PHAX, EXOC5, TMEM143, TBC1D5, MSH5, SLC71A2, RPN2, RUNX1T1, RAP1GDS1, UPF3A, LDHA, IKZF2, LASP1, GCNT4, CCNJL, WDR41, GSK3B, NPHP1, NFIX, ABRAXAS1, FAM13B, ZFYVE27, MAPK6, TLN2, DCN, POMT1, COL6A1, INPP5F, LTBP1, EPS15, TIMM50, G3BP2, RBBP8, DNAJC21, C1orf50, RBFOX2, PPFIBP1, KIAA0319L, SETD2, MACROH2A1, SELENBP1, TRIM37, DNTTIP1, SNX30, NAA35, CANX, ZNF561, TAF1A, ZNF761, GRAMD2B, CACNB4, SUCLA2, CIAPIN1, LRCH3, WDSUB1, GLG1, TPK1, TBC1D25, SNW1, FAM114A1, SLC38A9, BBOF1, ZNF573, PPFIA4, KIF23, RIMS2, FGFR1, KAT6B, TPGS2, LDB3, PPP1R12B, STAU2, UBE3C, ACP1, ADGRL3, GSPT1, FBXL13, SACS, CFAP20DC, SGSM2, ELMOD3, N4BP2L2, PTMA, ATF2, METTL15, ATP7A, TARDBP, ATP13A2, CDK4, FAM111A, CACNB2, IFT88, RPS9, SMU1, TTC23, PYCR1, CD46, NIN, NT5C3B, DOCK1, AGPAT4, VEGFA, RIN2, MPV17, ANKRD36, SLK, IFNAR1, KIAA0753, NEDD4, LDAH, SENP2, ZNF106, MLIP, CPNE2, SEC14L2, TECRL, TATDN3, TYMS, AP3S2, RAB5IF, ABCD4, FLOT2, GASK1B, ABLIM1, ADAM32, GNB4, DCP2, AHI1, SRP54, IL18, TMA16, ST3GAL4, TEAD2, GIGYF2, RWDD3, CCDC183, MAPK14, TBC1D1, DIABLO, RPL17-C18orf32, GRB10, SPATA18, ATP6V0A1, TXNRD1, APP, PTPA, SPTAN1, SLC1A3, NEDD1, HSD17B12, ZNF250, FLNA, AREL1, FREM2, GPR108, DGKA, STIP1, KCTD20, CHID1, PKM, PIK3CB, SLC35D4, POLL, SPAST, CCAR1, PRPF39, TVP23C-CDRT4, TEAD3, MEIOC, NCS1, TRDMT1, ZNF592, ACER3, UBAP1, AGER, TBCE, SLC35A3, TNC, BMAL2, BACH2, MARF1, ITGB1, WNK2, MYO3A, GSR, CASP10, SMARCE1, SAMM50, MRTFA, ERBIN, ZSWIM6, BCL2L11, OCA2, CNTN6, CCNYL1, TMEM259, TMCC1, CNOT2, DDHD2, PPHLN1, DISC1, DPY30, CPSF4, PCID2, DENND5B, GTF2H3, COQ5, CACNB3, RELA, PIGQ, RANBP10, ICA1L, MTCH2, LMBRD1, PACSIN3, PCGF6, FKBP15, LMBR1, TLK1, EXOC7, METTL3, NDE1, IST1, TRIO, ABCC5, CHTF8, FGGY, ZNF827, ZCCHC17, DBNL, USP14, DGUOK, FIG4, COL25A1, GSTZ1, TARBP1, FAM53B, USP35, COL13A1, MEF2D, SLC7A2, BRD10, SMARCC1, DLG3, ALDH7A1, CELF2, MTMR2, SRSF11, TFRC, WIPF2, LCA5L, SNCAIP, ARL14EP, HAUS1, PHTF2, CD99L2, ATP6AP1, MLH1, AGK, BMPR2, CTDP1, TAF12, TBL1XR1, TCEA1, ADAM15, DOCK9, BCL2L13, DPP8, HMBS, IGSF9, MED13, ADCK2, TM9SF4, PITPNA, SLC35E3, PIKFYVE, DPY19L3, CEP85, DAP3, REXO5, RPS25, CDK5RAP1, BRCA1, ATRN, RBPJ, GOLGA3, XPNPEP1, ARIH2, RCSD1, MOG, ZFP14, RBPMS, ALDH6A1, KLHL20, ELOVL1, EEF2KMT, ZNF585B, STRN3, KANSL3, FAM169A, STAG1, SGCE, ATP2B1, ZNF568, FLACC1, IP6K2, GABRA2, CEMIP2, CHP1, MRPL45, PDXDC1, TMEM14B, DBF4, GSS, EPHB4, ZNF654, NIPBL, METTL5, ZNF655, TRUB1, ZNF793, MAP2K4, CASK, UBAP2, ADAM22, FBXO21, ANXA8, NR2C2, RC3H2, CDC42SE2, OSBPL11, DNM2, PPP2R5C, DARS2, NDUFA5, DNAAF9, EPB41L4A, SLC25A32, PDCL, KIF21A, PABPC1, VMP1, PSMD13, PDE8A, SAXO6, GNB1, SMO, NOP16, TTC21B, MTFR1L, CSNK1D, HMGCS2, SLC25A3, ARMC8, HUNK, TMEM44, NAA25, ST6GALNAC1, CAP1, ESCO1, ADCK1, ABI1, ARHGEF1, CSNK2A1, CEACAM19, APEH, ENTREP2, YIPF4, SLC11A2, NAE1, SASH1, TNKS2, ABCF1, ZDHHC13, DNAJC13, ST3GAL3, RNF170, RAB18, RAD23B, WDR27, PSMC6, LRIG2, CRPPA, MRPS15, DMTF1, MLH3, RAD51, RUBCNL, BMAL1, NEDD8-MDP1, RPAIN, ALDH2, APTX, SLC25A23, TNRC6A, CNOT11, TRNT1, CAST, SH3D19, ACTN2, HDDC2, FAM227A, ST7, COX10, PRR5-ARHGAP8, EIF5B, ARPP19, CADPS2, ADAMTS9, HDAC11, ZC3H11A, MINDY3, EVI5, ANKRD27, DNM1L, MRPL42, POGLUT2, IQCK, SNX25, SMARCA2, ANKRD28, CDC25C, FAS, ST13, SAMD11, ACSL1, ASCC2, HLCS, OGDH, PCMT1, UBE2V1, RPS3, NCAM1, PMF1-BGLAP, GREB1L, PMS1, CLASP1, USP28, NDUFS1, XPNPEP3, CCDC66, ULK4, SLC39A9, BORA, NFATC2IP, CDK19, DDX31, SBDS, GOPC, SCARB2, HACE1, HNRNPM, UGP2, BCL7A, RABGEF1, DPY19L4, PAWR, SIPA1L2, TCP11L1, TPM4, ZSWIM4, ABRAXAS2, PPP6R3, PHF21A, CAMK2D, NOM1, HMGCL, TWSG1, CTBP2, ARHGEF12, CHFR, CRELD2, ARHGEF11, SENP1, APH1A, ATAD1, LDLRAD4, COL9A3, PFDN5, PPP2R3C, TRAPPC9, SFXN2, NDUFS8, SPARC, MFF, NAALAD2, GPBP1L1, NDUFS2, GLS, BTN3A2, TAX1BP1, CDH3, AP1S2, ZNF322, MTMR14, TMA7, FAM221A, MGA, DOCK7, ATIC, UBXN11, ARL1, UPF3B, LDLR, DDX5, MAEA, MRNIP, GINM1, ZNF83, POC1B, ACAA1, SPIDR, IDE, RFC2, CANT1, GALNT10, AAMDC, MBNL1, ZCCHC8, MYL1, PRKAG1, HMGN3, PCBP4, ERBB4, TNRC6B, ANKRD26, RRM2B, PC, ZNF334, LMAN2L, CHD1L, TGFBR1, ALPK2, DLG1, SLC25A13, RIPK1, SLC25A45, ZDHHC5, ODAD4, OBSCN, AGO3, ERGIC1, CENPO, RABL3, CHRNB1, UBFD1, NDST1, PGS1, STX16, PHGDH, CDK11B, TOR1AIP1, H2AZ2, ZNF268, UACA, ABCA1, WASHC3, SUSD1, CFTR, DOCK4, GNS, SORBS2, PTH1R, GOLGB1, DDB1, SNAP25, MEF2A, DNMT1, STK40, SUMF2, BRPF3, MLLT10, DNAH14, DHX40, TMX3, TTN, CYBC1, AFG2A, CNTN4, CNDP2, TMX2, VCAN, ITPR1, HJURP, CTSB, GSTA4, PDLIM3, ENAH, ETFB, PRDM8, ILRUN, ALG13, CLIP1, FXYD6, QARS1, LOC102724594, GCNT2, IRAK1, RBAK, TOM1L1, ATXN1, SCAPER, CCDC90B, MSI2, PCNX1, POLM, OSBPL1A, ALG9, GPD2, GOLGA4, PGAP3, TTC8, GALNT7, GPATCH8, ENOX2, TOGARAM1, DDR1, PPP1R8, PSEN1, FUBP1, RBM47, SLC17A5, MTIF3, ST3GAL1, KCNMA1, MEGF8, GPSM2, ARFGAP2, TBC1D22A, RNF38, INTS10, SEMA4F, COQ8B, DONSON, UTY, SPATS2L, RFTN1, IL11RA, HACL1, RBMS3, LTBP4, DDX42, PDPR, RFC1, USPL1, NPNT, RAD23A, MRPL55, CACNA1C, SBNO1, MEIS2, TK2, TXLNA, PACRGL, TMEM116, AASDH, SLTM, BIN1, FRZB, NBR1, AP2M1, NFYC, ARMH4, AP3S1, DPM1, IRF7, ABCB8, WDR45B, GLB1, SEMA6D, GINS1, DNAJB6, VPS13B, COL23A1, CARF, DUSP22, SYNJ2BP-COX16, KIF27, ZNF280B, PRKAA1, OGA, RBMS2, ARHGAP12, MYH10, HNRNPUL2, BBS1, ITGA8, ABI3BP, PRUNE1, PIGF, DCAF17, CENPH, LYPLA1, POLE3, GET1, TBC1D15, LARP4, TRPM4, PSMA4, TPRA1, ZNF451, SIK3, CYRIB, PTGES3L-AARSD1, PPOX, LRRC20, SEMA3A, IPO7, STAT3, ANKRD6, ZNF778, CEP112, NBPF26, NAA16, UTRN, ANO4, FAM177A1, UTP6, PARD3, RPS24, EDIL3, HECTD4, RALB, COPE, AQP7, DMD, CCDC57, HNRNPU, BAZ2B, RIOK1, CERT1, MVK, MEGF6, COPS7B, KLHL8, SENP3, SPINT1, NONO, YEATS2, NSRP1, SNRPD3, POLR3GL, SNX6, KLF12, ZNF518A, PRMT2, MRPL48, CRAT, AKAP13, UXS1, PCNP, SCFD1, CSPP1, NBPF9, PGAP2, MICU3, TTC7B, RAD17, TSN, MKKS, HNRNPR, TTLL4, MYOCD, AGAP4, ACTN4, PHACTR4, LRSAM1, ELP2, NDUFS4, GCOM1, PAIP1, NUFIP1, BABAM2, ANKS3, ASAP1, BID, TMEM126B, PKHD1L1, PSME4, IL6ST, PCCB, MAST2, ZNF512, CTDSP2, PRKN, FXYD5, DDX3X, ANP32E, XRRA1, TFPI, ATG13, ALKBH6, DLGAP4, STK32B, MAPKAP1, SS18, MFAP3, YIPF2, UFL1, ABHD12, LTAP1, HFM1, CTSC, DHDH, PAK1, CDKAL1, ANKRD13C, SNX1, TSLIG1, UCHL1, INPP5J, DHRSX, BCAT1, ZNF346, EIF3I, WASF1, ZFY, ZCCHC7, PREPL, NID1, DHDDS, RERE, WDPCP, DCTN6, SLC7A7, APBB2, FRMD8, DENND1A, DENND10, RASA3, XPO6, GUSB, HABP4, EPB41L2, DDX46, GIPC1, NECAP2, CALU, CDC42SE1, MRPS10, SND1, KLHDC3, PRKD3, TEAD1, AMT, NIPA2, GPATCH2L, ECD, MCU, SLC14A1, MARK3, LSM14A, FGFR2, MPPE1, BCL7B, ATF7IP2, SOX5, HPS5, TC2N, CLCC1, TCF12, SIN3A, CNEP1R1, CDS2, BIVM, ZNF415, SYT7, N4BP2, CAP2, ADGRG2, ANKAR, EFCAB13, PTAR1, SLU7, FRMD5, ANO6, LRRC40, PSTPIP2, ZMAT3, PLAGL1, TASP1, NHERF1, GDAP1, MINDY2, ZNF559, ZSWIM7, CCNY, INTS14, ECI2, DYRK1A, RAD51D, RAD51C, NDUFA7, MYNN, SLC37A3, POLR3C, ARMC10, PPP6R2, USP9Y, DDI2, FANCA, RBMX, ACOT9, SPG21, ZMYM1, ZEB2, ZMYND8, IKBKB, CABIN1, HBS1L, MPDZ, IFT122, PRDM4, TRIM5, NINL, PKN3, BMPR1B, SH3GLB1, SPATA13, ATP7B, HDAC5, MOK, APH1B, VWA8, ZBTB20, ADNP, USP37, GXYLT2, NAT1, CSNK1A1, POGZ, HAUS2, PHF20, MTHFD2, ACHE, NARF, OPA1, IKZF3, CLIP2, IMPA1, USP32, NAV3, AKAP9, TOP6BL, SFT2D2, MGRN1, GUCY1A1, CEP290, SLC29A3, ENO1, TTC13, DENND2A, MAP4K5, XIAP, RNF14, LCORL, CPLANE1, KDSR, ANKRD11, EP300, NSUN2, SYCP2L, FBXW2, MTHFD1L, SRGAP1, ETV7, SNX7, IVNS1ABP, SEPTIN2, LOC128125816, DDX52, STON1-GTF2A1L, KATNB1, ARHGAP9, UBE3A, RAB5B, LETMD1, JARID2, AMDHD2, NAP1L1, FLCN, FCHSD2, IL6R, CHN1, REXO2, SLMAP, FNIP1, MTG2, VPS26A, METTL24, NFE2L1, TRIT1, HNF1A, STRADA, PAFAH1B2, MYO1B, RCOR3, RASGRP1, HP1BP3, SENP7, NUCLEOLIN, RRP12, CFAP263, HMGN1, C1orf198, WWC2, EPRS1, CAMK4, SSB, ADGRL2, MOGS, ZFTA, AFMID, RNF4, BKGD, PCP4, SSH2, NEMF, GRK5, CIZ1, CAMK2A, CCDC82, DEF8, MAGT1, UBE2J2, MBOAT2, MED17, SSBP3, VAPB, ACTN1, LARS1, MRPS18C, MICAL2, SLC25A17, NUP43, NUP54, KCTD10, ACTG2, DNM1, NPL, MAPK8, AMOT, NHSL1, ATE1, MARCHF7, ATG4B, TMEM71, ASCC1, NF1, ITGB3BP, AKT3, PHLDB2, GIN1, KYAT1, SGIP1, SOS1, UBE2F, LRRFIP2, ERCC1, FLOT1, AKIRIN1, TMEM192, FBXL20, ZNF652, MAP4K4, ARMCX2, IL32, PIGN, PHACTR2, BUD23, DPH5, PTCD2, ATXN3, RNF138, TMEM225B, EIF3L, SLC1A1, PTPRU, CDON, SLC25A24, NUDT7, UBE2R2, ZNF470, UBE2G1, TPM2, SPOP, DNAJC15, IFI16, CDK14, ZMAT4, ZFAND5, TSC1, HNRNPA2B1, PNKP, VEZT, CDH1, ALG8, NBPF12, CS, BICC1, RBBP7, PLEKHA8, AMBRA1, CHKA, SPATA6, TANC1, LRP8, TUSC3, TJP1, P4HA2, BZW2, RNF8, KPNA5, VPS54, DCAF6, CNOT8, PHLPP2, TAF8, PUM2, RINT1, PRPSAP2, SH3YL1, GOLT1B, ARHGDIA, HSPA12A, EXOC6B, ACAD10, ZNF100, SCMH1, ACY1, ANKRD13A, TP53BP2, PTK2, TRIP12, TMEM135, ARMC1, DLG5, FAM76A, NASP, IL1R1, PITX2, DTNB, DAZAP1, PHYHD1, NDUFB9, MPP2, SWAP70, TCTN1, ERP44, ADAM19, ZBTB35, RANBP17, COP1, MKS1, TGFB1I1, MTA3, TM7SF2, CAMK2G, TJP2, EXOG, FBXO7, AP1B1, USF3, PDPK1, UEVLD, NBEAL1, NMRAL1, HOOK3, ITGB5, PARPBP, FPGS, RALGPS2, CTIF, RNLS, RAMAC, SUN1, RAB22A, ZNF559-ZNF177, PPM1K, MCCC2, BARD1, GSE1, ANKRD1, POP4, KAT7, DOT1L, TBCEL, THBS3, MFSD8, MCM8, KCNT2, RNF185, SIRT1, EIF4E, ANXA8L1, COL11A1, RIC1, TASOR2, CACNA1D, RMC1, INTS9, RTF2, IFT38, USP25, SEC24A, MYO9B, IFNAR2-IL10RB, PHTF1, PHF1, LUC7L3, WNK1, HMCES, ARHGAP6, FERMT1, SLC8A1, PTGES3, IDH3A, CKLF-CMTM1, PELI1, SEC22A, MTA1, ZNF589, ZGRF1, ARL3, DHX30, RAB1A, TNS3, SERPING1, COLEC11, CASP8, VRK2, DEK, HARS1, PTPRS, NUBP1, TMBIM6, ZBTB25, MAPKBP1, SEPTIN10, ADAMTS12, PSME3, IGF2BP3, POU2F1, IKBKE, ZNF814, CENPF, RGS12, PSPH, CD164, LIAS, ABCC1, FSD1L, EML2, USP13, SMARCAD1, GEMIN2, LPCAT3, SERAC1, HIF3A, METAP2, LARP1B, VAV2, DYNC1LI2, PILRB, FXYD6-FXYD2, APOE, MGAT4C, SVIL, PI4KA, MTHFSD, PIGT, TRAF5, PKNOX2, FHAD1, MARCHF3, TSPAN3, KDM6A, POSTN, TMEM175, RPS6KC1, SLBP, RAP1B, HSDL1, ARNT, RDX, RNF216, SCPEP1, CDKL3, PLEKHA5, USP34, EPB41, COPZ2, NEK7, SPTBN1, UBE2C, SCP2, PLAT, EXOSC9, SLC25A36, AP2A2, PSTK, RBM23, IGF2BP2, PTPN21, MACF1, SUGP1, UQCC1, DIAPH3, PBX1, DLAT, MDM2, DMKN, ACP2, HNRNPH1, NPTN, GOLPH3L, FOCAD, ARHGAP22, SPATS2, ESRP1, HEXA, HMOX1, N4BP2L1, ST7L, SOS2, PLS3, RELN, PDE10A, NAPB, PKIB, ZMYM2, PAAF1, MYL6, DDHD1, HSD17B4, ME2, U2AF1, CKLF, YY1AP1, CRTC2, ERMARD, BMPER, CCDC14, CRLS1, MAPKAPK5, LMO7, GET1-SH3BGR, CENPT, NMU, WSB2, PRKRIP1, ASAP2, PPP2CA, SLC50A1, RAB6A, PPIL3, SLC1A2, FAXDC2, PDK1, TMEM67, EIF2A, MYO10, ADGRA2, ACOT11, NCBP3, NUMA1, DPH2, COL5A1, CTTN, GULP1, PTPN13, DCLRE1C, PPP1R1A, LSM12, DZIP1, TASOR, DBR1, PALS1, HDX, MBD1, PBRM1, ZNF438, PIGP, MAPK10, PLA2G6, SLC30A6, RPLP0, MPDU1, HNRNPD, NGLY1, SEC11A, DENND1B, MCPH1, RSPH3, NR2C1, IGF2BP1, CBLB, UBE4B, RMDN1, MME, EPB41L3, ARHGAP26, SUGP2, SNRPE, DDX55, COL3A1

Column: 41467_2023_39965_MOESM12_ESM.xlsx-MXE_WTvsR634Q-Unnamed_1
Caption: and exon skipping events 277 compared to 536, respectively, Supplementary Fig. 4g–i, Supplementary Data **9**  Supplementary Data 9
Genes (1834): IKBKE, DNTTIP1, RPE, RWDD3, HACL1, AP2A2, PSTK, SLC35D4, ANKRD1, NDUFS4, RBMX, HMCES, CMC2, B4GALT6, NIPBL, ATG13, SNX19, NF1, BORA, PPFIBP1, SLC37A3, NONO, CLIP1, WSB2, FBXO7, BCL2L13, CHD2, RNASEH2B, ITGA8, PMS1, AMOT, CRTC3, DDB2, SLC25A3, LDAH, CTNS, SLC30A6, MSI2, RNF138, UBE2C, TMEM25, SRGAP1, HABP4, ACOX1, DBR1, MKKS, NDUFA5, TNNT1, SPTBN1, ORC5, RALGPS2, TBC1D12, BICC1, MRPS15, PBRM1, COL5A1, BRCC3, INF2, ARFGEF2, GSR, SCN9A, PNKP, OSBPL1A, ZNF761, NMU, ARL3, NSUN2, HNRNPU, TSNAX, KIF27, TASOR, KLC4, ADNP, AKT3, TANC1, WIPI2, CEP112, DNAH14, ARL1, CFTR, MEF2A, HARS1, GBF1, SLC4A8, RPS3, TCP11L1, THRAP3, SYT7, ABCB8, RBMS2, PPARD, MFF, ITCH, SH3YL1, TM7SF2, ACOT9, INPP5F, ZGRF1, GDAP1, IRF3, USPL1, SLMAP, ZNF559-ZNF177, TEAD1, PALS1, BRPF3, CHID1, KANSL3, PABPC1, ANKRD11, P4HA2, AQP7, ZNF559, DDB1, FBXL20, MBNL1, PSTPIP2, PTPRM, EPB41L3, TARBP1, MGA, RAB5IF, NUP85, GLG1, IPO7, RNF121, BID, TSPAN6, GEMIN2, RCSD1, ZNF532, GSPT1, POLK, GPSM2, RBFOX2, TRA2A, FERMT1, PPM1K, TTC13, NOM1, HSDL1, MYO10, RPLP0, DCAF6, NFE2L1, ZNF512, DCP2, LRRFIP2, LRCH3, NPHP1, U2AF1, ARHGAP10, PDIA6, TRIQK, PDPR, ACER3, PARPBP, TVP23A, ADCK1, TASOR2, TSC1, CARF, TBC1D23, USP25, JMJD1C, NEDD4, ESCO1, BABAM2, DGUOK, CD99L2, FN1, PSEN1, ARL5B, IFT38, LRIG2, TRPM4, ALG9, SOS2, NT5C3B, SNRPD3, COX10, ARMCX2, CCNY, ATG7, SOAT1, FLNA, NPNT, CPSF4, PLEKHA5, ENOX2, HECTD4, LUC7L3, KRIT1, KDELR2, LMBRD1, ZNF280B, ANKRD54, ERGIC1, CNDP2, WWC2, ECI2, ABHD18, MCPH1, DDR1, SCAPER, TMEM71, TAF8, ADAMTS6, HDX, THRB, ATAD1, UBE2R2, ZNF561, MUC1, FANCA, SIRT1, TMEM116, ATP2B1, PTCD2, SNX25, TIMM50, FGFR3, PLS3, NPL, FLCN, AKAP9, IL6ST, HNRNPA3, CNTN6, PCNX1, CENPH, HUWE1, PRMT5, TRIM24, TCF3, ABI3BP, PTPRS, HNRNPM, PPP1R1A, DRAM2, PDXDC1, NEDD1, HSD17B12, MCM8, MIB2, CANT1, SNX1, SLC35A1, DGKA, MOGS, DPY30, RIN2, KLHL20, HNF1A, PSMA4, FGFR1, INPP5B, RGS12, CCAR1, COL25A1, KIFC3, GIGYF2, BIVM, CARD8, ESRP1, PSMD1, FAM111A, LDLR, HDAC8, POGLUT2, SNX17, TLE4, TMA16, GOPC, DPY19L3, GIN1, PPHLN1, INPP5J, DPH2, USP32, LPCAT3, COL13A1, ZNF106, LYPLA1, MXI1, ZFHX4, TCF12, FAM161A, MEGF8, GNS, TCEA1, ARB2A, PHF21A, PDCL, B4GALT4, FHOD3, CHN2, NDST1, MPDZ, NEURL1B, SAXO6, SMARCAD1, CCNL2, SLC1A3, SEMA3A, SPATA6, SAMM50, LMO7, TRIT1, DTNB, RAD51C, BRD10, NUCLEOLIN, YTHDF3, UBXN7, TPST1, NPTN, PIGT, SREBF2, ZNF426, TATDN3, FAS, FIG4, ASXL3, RUNX1T1, ST3GAL3, CPSF7, POGZ, PKNOX2, TBC1D1, MEIS2, ZNF562, TPM4, ATIC, VPS54, FRAS1, PPP2R1B, HAT1, COL9A3, DIABLO, TMX3, COPE, ATE1, ZNF334, IL1R1, STXBP4, TRIM6-TRIM34, OSBPL10, RPN2, GUCY1A1, GINS1, LARP1B, MAPK8, TEAD3, PRDM8, CDH3, SUSD1, SLC8A1, TNRC6B, EIF4G1, TPM3, SLC38A9, MYNN, DNAJC13, CPEB4, LARS1, ATF7IP, PAIP1, BBS1, PSME3, DENND2B, GOLIM4, PPOX, TPM2, GABPB2, PLEKHA8, ARHGAP22, NUDT7, PGS1, NIN, YY1AP1, PDE9A, AFF4, TRPC4, KDM5D, KBTBD2, CDH13, FRMD8, DOT1L, PDPK1, ARHGAP26, TFPI, VEZT, LTAP1, LAPTM4B, NUMA1, FAM76A, RNF170, FBXW2, ZMYM2, CDK11B, VWA8, MAP2K5, DDHD1, CDON, PHACTR2, PRKD3, FAM227A, ZNF100, TNS3, PDE10A, ANKS3, SNX30, RMDN1, ADGRG2, USP13, RPAIN, WDR45B, POLE3, SBDS, CCDC14, PHTF1, ASIC3, FSD1L, PRUNE1, ZNF793, PPP1R8, GNAI3, GUSB, LTBP1, COLEC11, LYPLAL1, FAM114A1, FGFR2, ITGB5, TEAD2, HMGN3, SGSM2, ST7L, GASK1B, CLN3, EPB41L2, UBR1, ALDH6A1, ADAM22, MAGT1, DPP8, KYAT1, PTH1R, ADSL, GYG2, CEACAM19, STK32B, ANKRD50, SESN3, DISP1, CAMK2G, DDX19A, ATP6V0A1, CCDC88A, EIF2A, FXR1, ACOT11, ATM, TAX1BP1, KLHDC1, USH1C, PMF1-BGLAP, LETMD1, CSNK1A1, KAT6B, MCCC2, TAF1B, ICA1L, WNK1, CDKL3, PAWR, GCOM1, MRPL42, KDSR, ACAA1, HLCS, TM9SF4, NINL, ZNF827, TTC8, BBS9, MARCHF3, ACTN2, ANXA2, MPDU1, DDHD2, GPBP1L1, PAAF1, PCBP4, ZMYM1, SLC50A1, PDK1, TMEM14B, BARD1, MPP2, ANXA8, ZSWIM7, PILRB, RFC2, GET1-SH3BGR, DOK5, DIAPH3, ZFP14, TBC1D15, ANKRD36, RIOK1, SS18, FAM204A, TRUB1, GREB1L, KDM6A, LDB3, ANKRD6, SPATS2, UBAP2, TPGS2, RASA3, SMARCE1, WDSUB1, RIPK1, RELCH, ABCA1, AURKA, ARPC4, CSRP3, TBC1D25, SIPA1L1, SGIP1, VCAN, BRCA1, MIA2, RNF2, AASDH, DNAJC15, SLTM, SLC39A14, METTL24, SVIL, LARP4, CHTF8, KCTD10, METTL3, MRPS10, DENND1B, PIGP, TRIO, NDE1, CDS2, DOCK4, SNRPE, RELA, NGLY1, SEC11A, LRRC20, MTMR2, TLK1, TMX2, AGO3, NEMF, ZNF654, EXOSC9, CBLB, SSH2, GOLPH3L, MAVS, ANO4, ASCC1, CEP85, SOS1, ENTREP2, PDLIM3, CSGALNACT1, EPB41L4A, TBC1D5, PELI1, SNX7, GET1, DGKZ, FUBP1, PTPN14, GRB10, MAPK10, RAD17, PCP4, ZNF568, ZNF573, ACP1, DDX55, ANKRD13C, KAT7, ZCCHC17, HSPA12A, ARHGAP12, GSTZ1, TBC1D22A, ATP13A2, FOXJ3, SMARCC1, CTU2, RAB6A, TGFB1I1, SENP2, MYOCD, KCNMA1, WIPF2, DCLRE1C, PKN3, ABHD12, FKTN, PAK1, OPA1, SNCAIP, CDH1, STRADA, ACAD8, CNOT2, GALNT7, ACY1, CDK5RAP1, SELENBP1, IFT122, PAFAH1B2, RMC1, CENPN, BMPR1B, ALDH7A1, DPH6, SLC35E3, PRDM4, PRKAR2A, SENP7, DBNL, MAPKAPK5, BTN3A2, SLC25A13, DDX3X, SCP2, ABCB9, PLAT, RANBP10, HSD11B1L, TECRL, CRELD2, MTG2, XPNPEP1, MYRF, FOXP2, TMEM192, KCNT2, MSH6, PCSK5, SPATS2L, KPNA5, UBE3C, ST3GAL6, N4BP2, ZNF438, IP6K2, WASF3, RCOR3, MED13, DYRK1A, BSDC1, UCHL1, IRF7, GCNT4, DARS2, SUCLA2, SEC14L2, SASH1, CLN6, RNF216, BAG6, ERMARD, SLC17A5, DNM2, CRAT, SPATA18, ADAM9, ZNF592, WDR27, ANKRD28, TNKS2, RAB22A, PACSIN3, ENO1, STIP1, NDUFA7, PLEKHA7, ATG4B, RNF14, BZW2, SLC29A3, NAALAD2, CACNB2, DAB2, MRPL48, CIZ1, ARHGDIA, AP2M1, LMAN2L, SRCIN1, TEX264, CHP1, SLC25A24, NDUFA10, CDK14, SEZ6L2, STX16, EEF2KMT, CCDC90B, RFTN1, LRRC1, LCOR, TMEM135, UBE2G1, PPIA, UBR2, SNW1, PITX2, RBPMS, BMPER, TRAK1, ZNF268, RPS9, ZFAND4, FYB2, ELP3, RGL1, CACNA1D, MYDGF, DISC1, PPP6R3, DDX42, COPS7B, DHRSX, PTMA, UBAP2L, BKGD, DNAJB6, NRG1, WDPCP, ELMOD3, RBBP8, ZNF655, DNAAF9, PHACTR4, DPM1, BBOF1, DNM1L, CYRIB, SPOPL, NCBP3, OCLN, SCARB2, RAD54L, CCDC82, SLC1A1, UBFD1, RAB28, FAM221A, TNRC6A, POLM, ECD, DNMT1, ARMC8, LRRC40, RRP12, MACROH2A2, TPRA1, ABRAXAS1, TGFBR1, SAMD11, MTF2, TOR1AIP1, TBCE, USP28, RPS6KC1, HSD17B4, TSN, NBR1, TRIM5, DAZAP1, DHDDS, NFATC2IP, DHX40, SIN3A, EPB41L1, LSM12, SLC25A45, ITGB1, MARCHF7, DNAJC21, COPZ2, HUNK, ZCCHC7, ARHGEF1, SCAI, CAP1, PC, PEAR1, TASP1, PPFIA4, ZNF585B, WDR19, RAB18, SGCE, PLAGL1, RAP1GDS1, SLC25A17, SEPTIN10, ZC3H11A, ERCC1, COMMD7, LOC102724594, ACSL1, GOLGA3, HNRNPA2B1, EIF3I, ACP2, ETV7, ACAD10, TMBIM6, DOCK7, TOM1L1, THADA, OGDH, ARIH2, WDR45, RASGRP1, SCPEP1, SNAP25, RPL17-C18orf32, RBP7, PGAP2, TTC7A, ZCCHC8, SFT2D2, CREBBP, PPP2CA, TBL1Y, PKHD1L1, PPRC1, LINS1, NAA25, PRKCZ, RINT1, SRP54, UTY, ME2, RPS24, FHAD1, APTX, MRPL55, MTIF3, DHX30, MICAL2, MYO1B, SLC25A23, IMPA1, R3HDM2, FRMD5, RNF38, ANXA8L1, ATP7B, SOX5, ANXA4, TAF12, TMEM225B, PPP6R2, PPP1R12B, ZNF778, LDLRAD4, ARMC1, VPS13B, ANKRD26, DENND1A, USP34, IFT88, EMID1, ACBD5, EIF5B, MOG, CAMK4, NSRP1, HCFC2, ZNF470, RC3H2, FKBP15, MPPED2, BORCS8-MEF2B, HMGCL, AAMDC, IL17RC, MBD1, PTAR1, TMCC1, CTSB, POMGNT1, LCORL, STON1-GTF2A1L, QARS1, DLST, MPPE1, COPA, TVP23C-CDRT4, CASD1, OFD1, ZNF415, OSBPL11, ALG5, VRK2, SERPING1, ST3GAL1, HIF1A, DDX52, UPF3B, ACO2, CHRNB1, PCCB, MYO3A, MYSM1, AREL1, WASHC3, SIPA1L2, PIGF, CSPP1, TPM1, ESRRG, CHD1L, NAV3, CRIM1, HSF1, SMO, ADAMTS9, DDX31, ST3GAL4, UBXN11, CHN1, CEP192, GINM1, LYRM1, PHGDH, PHF1, TRIM37, GALNT10, GXYLT2, TMEM259, MRPS25, ASAH1, AFMID, FNIP1, POC1B, ALG8, NUMB, CLIP2, SLC7A7, FAM131B, TMEM67, IKZF3, NAA60, NASP, LSM14A, PSME4, TMEM175, ZBTB25, BIN1, SSBP2, FAM177A1, GSS, RNPEP, ISYNA1, BUD23, ASPH, GNB4, UBE3A, PIGQ, AMD1, KATNB1, CD164, TBCEL, METAP2, AMBRA1, RBBP7, EIF4G3, FLOT2, SEMA5A, FPGS, FOCAD, USP54, NFYC, N4BP2L2, WASF1, MYH10, HBS1L, APBB2, AKIRIN1, POLL, YPEL5, PMM2, PTPA, SETBP1, MEF2D, DAP3, DMKN, ZNF521, RPS25, ABCC5, PKIB, FXYD6, BCL7B, CIAPIN1, TMEM126B, MGST1, HNRNPC, COMMD3-BMI1, MCCC1, ZNF322, TMEM87A, SPG21, CENPO, NHSL1, KIF13A, ADAM19, TCTN1, FAXDC2, COL3A1, ABI1, CLCC1, CDK4, TPK1, TNFSF13, MLH3, AP3S2, CKLF, MLH1, EP300, GSN, HIF3A, MTMR1, PREPL, GLS, RELN, IVNS1ABP, NDUFS1, EBPL, NAA16, RRM2B, PTPRU, ARFGAP2, CRPPA, KIF23, C1orf198, EZH1, SLC39A9, MGAT4C, DLAT, EPB41, PDS5A, HNRNPR, WARS1, SLC35F5, DGCR2, SGSH, POSTN, RNF4, MFAP3, ARMH4, IL6R, METTL5, PLA2G6, RDX, CNOT8, UACA, GIPC1, CDC25C, RSPH3, ARHGAP9, PRMT2, OTUD4, BACH2, COL6A1, DMTF1, CNEP1R1, SEPTIN2, MPI, SEC24B, EML2, SLC1A2, USP37, KANSL1L, DOCK1, ZC3H14, NAP1L1, RAD50, PRKAA1, PDCD4, ING5, ZNF451, PUM1, RAD23B, RAD51D, AGER, TSPAN3, USP14, SUGP1, TAF1A, POMT1, MED17, CTDP1, STAM, SMU1, PSMC6, CCDC66, PCNP, MINDY2, NELL1, NCS1, PRRC2B, DENND2A, N4BP2L1, ST7, SMARCA2, CS, STAG1, RAB4B, USP9Y, EPS15, EXOC7, UXS1, NFIX, IDE, IL11RA, SLC47A1, DYNC1LI2, CEACAM1, RALGPS1, TRIP12, CPNE2, ALDH2, CASK, NUBP1, DOCK6, HNRNPH1, GOLGB1, BMPR1A, MARF1, RNF8, MYO9B, ANP32E, DEF8, TADA2A, ENDOV, AGK, UPF3A, ARPP19, RPTOR, ALKBH6, MTA1, CRTC2, SYCP2L, MTHFD2, AGPAT4, PUM2, COP1, ZNF652, MAST2, DNM1, HJURP, DHX35, TK2, IGSF9, OGA, MYL1, HPS5, BTN2A2, ITGB3BP, PACRGL, TJP1, MOK, RFC1, ATG3, GNB1, GRK5, MOB1B, ZNF589, CANX, UBE2J2, POU2F1, CAST, IGBP1, GOLGA4, DENND10, PI4KA, ADH5, DCN, HDAC5, ADGRL2, POLR3C, PHLDB2, RALY, PTPN21, STAU2, UBAP1, IFNAR1, NBPF26, TP53BP2, FREM2, CBX5, TFRC, PFDN5, APOE, MLLT10, LRP8, KIF21A, CEP290, RAB2B, GULP1, NEK7, OLFML2A, TTLL4, DOCK9, SH3D19, RNF10, OBSCN, TMEM14C, BMAL1, ILKAP, SNF8, TTC23, KIAA1217, IL18, SND1, ZMAT4, TC2N, OCA2, SPG7, RETREG3, ADAM15, TRNT1, CDC42SE2, SETD2, TTC7B, EXOC5, CDK10, VEGFA, ERBB4, SRSF11, CCDC117, PSMD13, MKRN1, CADPS2, GTPBP10, LCA5L, PPP2R5C, FRZB, PRKCSH, LRSAM1, P4HA1, GPATCH2L, ZNF346, MRTFA, MAP2K4, HEXA, PGAP3, PRPSAP2, RAMAC, ADAMTS12, CHKA, RAB5B, MICU3, SEC22A, CAMK2D, DDX46, ERP44, TWSG1, GSE1, TSPAN14, ZNF518A, DDI2, RTF2, ARF4, GSDMB, CNOT11, CACNB3, DLGAP4, ZFYVE27, CROCC, MSH5, NEDD8-MDP1, TOM1L2, GPR108, PHAX, SPINT1, NPRL3, ATF7IP2, SLC25A36, DONSON, RBMS3, ATP7A, SPTLC1, SLC35A3, SERAC1, SLU7, BMPR2, NDUFS2, SUMF2, NHERF1, GSTA4, ADGRL3, PRKAG1, TFDP2, PYCR1, HMOX1, HAUS1, MTHFD1L, SGPL1, EIF3L, CERT1, ABHD14A-ACY1, FGD4, ZFTA, TTC21B, RALB, HDDC2, CCNJL, CFAP263, PDE8A, FXYD5, EXOG, FYN, SEC16A, NRG2, ARL14EP, RBM23, MRRF, EIF4E, IKZF2, GPD2, ATP6AP1, IQCK, TBL1XR1, CALU, ASAP2, ZBTB35, ALPK2, MRNIP, ODAD4, MACROH2A1, MAPK14, INTS10, TMEM44, MGRN1, RABL3, ADGRB2, ARHGEF9, ZFAND5, LIAS, SNRPN, NECAP2, METTL15, ATRN, NAV2, CACNB4, FAF2, USP35, ELP2, CD44, CACNA1C, ADAM32, MEF2C, PHLPP2, TYMS, DMD, MLIP, BCL7A, RBM39, SNX6, KLK6, MRPL45, USP45, XIAP, CAMK2A, CHFR, NBEAL1, C22orf23, TSEN15, TSLIG1, PTGES3, H2AZ2, PHF20, CFAP20DC, MARK3, SCFD1, EVI5, SUGP2, CDK7, CFAP36, TNNT2, SORBS2, APH1B, SPTAN1, PTPRA, MTHFSD, ACTN4, COL23A1, NDUFS8, IFI16, METTL26, EFCAB13, CASP10, ATF2, CTTN, CD46, FXYD6-FXYD2, SLBP, CYBC1, MTFR1L, KLF12, LMBR1, NR2C2, VPS26A, PFKM, FCHSD2, SCMH1, IDH3A, COL11A1, ANKAR, LASP1, LARGE1, NAPB, MTA3, CENPT, PRMT7, UBE4B, NFRKB, ARHGAP6, RUBCN, AP3S1, SBNO1, REXO2, KCTD20, ZNF814, HEXD, NT5C2, DZIP1, ZEB2, CABIN1, SSB, SLK, KIAA0753, MAPK6, SPARC, COQ5, DLG3, POLR2G, ENAH, IGF2BP2, TRAF5, RABGEF1, MDM2, RNLS, MAPKBP1, TCF7L2, RAB1A, FSTL1, DPY19L4, TRPC4AP, CCDC183, ITPR1, CDK19, APEH, MBOAT2, NUCB2, STRN3, NFIB, LRRFIP1, SEC31A, IKBKB, NID1, SLC11A2, CSRP1, ITGA7, STK40, UFL1, SLC35B4, GRAMD2B, PARD3, G3BP2, ANKMY1, HMGCS2, MND1, ABCD4, CREB5, PRKRIP1, AGAP4, PITPNA, UGP2, HNRNPD, VAV2, RSRC2, PRPF39, PTGES3L-AARSD1, ARHGEF12, GPHN, ZFY, ARHGEF11, CENPF, CTSC, STAG2, FAM135A, MCU, SLC35B2, CCNYL1, CTDSP2, POLR3GL, SYNE1, LDHA, FAM53B, TANGO2, XRRA1, ACHE, CSNK2A1, FLVCR2, ALG13, ATXN1, CDHR3, INTS14, PIGN, TRAPPC9, MED13L, BCL2L11, MPV17, AFG2A, TTC3, IL32, NARF, ILRUN, AP1B1, ANK2, THBS3, MEIOC, GOLT1B, NAA35, SACS, SSBP3, ARMC10, CDC42SE1, DAPK1, SLX4IP, MAP4K4, DENND5B, HAUS2, SCAMP1, EDIL3, NMRAL1, CDKAL1, ARNT, XPNPEP3, PPP1R12A, NUP54, CTBP2, GCNT2, RUFY2, TUSC3, SUPT7L, ASCC2, STAT3, SLC25A32, TLN2, TMEM245, CCNB1IP1, PCGF6, BCAS3, GABRA2, IGF2BP1, TTN, NUP43, COL4A5, UEVLD, SLC7A2, RNF185, SLC25A26, HOOK3, ANKRD27, LIPH, SWAP70, PBX1, COA8, PSPH, CDC42BPA, CCM2, ACTN1, C1orf50, ST13, SPAST, RERE, RIMS2, MOCS2, FBXO21, MAEA, ADGRA2, CLASP1, COQ8B, ZMAT3, ERBIN, CAPRIN2, TOP6BL, GSK3B, PRR5-ARHGAP8, NCKAP5, APP, FAM169A, CCDC57, RABEPK, IGF2BP3, NAT1, CSNK1D, WNK2, MINDY3, TMEM143, UQCC1, DLG1, MCUR1, RNF146, ANO6, DCTN6, RAD23A, ZNF286A, UTP6, MVK, RIC1, BCAT1, WDR41, CSF2RA, YEATS2, NIPA2, RAP1B, TXNRD1, ATXN3, DCAF17, AHI1, DERL2, LTBP4, SLC14A1, CRLS1, AHSA1, SUN1, SIK3, INTS9, CREM, CNTN4, PKM, COPZ1, MME, MTCH2, IST1, PPIL3, FBXL13, YAF2, GPATCH8, AP1S2, DBF4, VAPB, SENP1, ZBTB20, SPATA13, SLC71A2, SEMA4F, RAD51, MCOLN3, TXLNA, FLOT1, CKLF-CMTM1, UBE2F, PCID2, MAP4K5, MED24, RHPN2, TOGARAM1, INTS4, ABCC1, AMT, RFX2, NOP16, ARID4B, ZNF821, TJP2, FGGY, NAE1, DHDH, CTIF, NR2C1, EXOC6B, SYNJ2BP-COX16, PRKN, TRDMT1, AMDHD2, ZNF250, ZSWIM4, ZDHHC5, CPLANE1, XPO6, RBAK, CAP2, ANKRD13A, KLHL8, REXO5, JARID2, PHTF2, ETFB, IRAK1, VMP1, SPOP, RANBP17, SEMA6D, NCAM1, KANSL2, TRNAU1AP, AKAP13, NACA, MKS1, NBPF9, ASAP1, ST6GALNAC1, TNC, KIAA0319L, CELF2, MEGF6, RBM47, PPP2R3C, SH3GLB1, HMGN1, CEMIP2, BMAL2, PTPN13, NDUFB9, FAM13B, CAMSAP1, DEK, DUSP22, CASP8, MACF1, GLB1, DLG5, MFSD8, ULK4, MRPS18C, ACTG2, NBPF12, DDAH2, MPHOSPH9, HMBS, ZMPSTE24, SENP3, ABCF1, DPH5, RAPH1, ARID1B, HP1BP3, ZMYND8, RAD51AP1, KIN, MTMR14, PAK1IP1, ZFX, SELENON, GTF2H3, ABRAXAS2, GRIP1, ZDHHC13, DDX5, KDM3A, DYNC2H1, PTK2, CPT1C, ABLIM1, HACE1, SMPD4, YIPF2, INO80, PCMT1, RUBCNL, BAZ2B, SPIDR, FLACC1, ZNF83, PHYHD1, TMA7, ATP8A1, YIPF4, ELOVL1, POP4, SLC25A30, EPHB4, USF3, NUFIP1, AVL9, EIF1AY, MDM4, UTRN, WDR37, SEC24A, APH1A, ZSWIM6, MYL6, ABCA8, SFXN2, PIK3CB, FER, GPR137B, MAPKAP1, KLHDC3, DAG1, SLC38A12, TARDBP, UBE2V1, RBPJ, HDAC11, BOK, PHC1, ADCK2, HFM1, GIT2, PIKFYVE, UBE2Q2, HNRNPUL2, EPRS1
